Paper: PMC6984796 (part 3 of 16)
Source: Rummagene, which extracts columns of genes from supplementary tables. Genes are given as human symbols even where the study used another organism, and not in the table's order.

Column: Supplementary_Data2.xlsx-Hx_siMB_MDA-MB468-Homo_sapiens_hg19__Gene; Supplementary_Data2.xlsx-Hx_siMB_MDA-MB468-Gene_Cards; Supplementary_Data2.xlsx-Hx_siMB_MDA-MB468-gene_name_Homo_sapiens_hg19__Gene
Caption: expressed between siMB and MB+ control cells under equivalent oxygen conditions (Tables I and **SI**)
Genes (1517): AAGAB, AARS1, AASDH, AATF, ABCA3, ABCA7, ABCC3, ABCF1, ABCF2, ABHD11, ABTB2, ACADVL, ACAT1, ACAT2, ACBD3, ACCS, ACD, ACER3, ACIN1, ACOX1, ACP6, ACSF2, ACSF3, ACSS2, ACTN4, ACTR1B, ACTR5, ADAM15, ADAM17, ADAR, ADAT1, ADCK2, ADCY3, ADGRF1, ADGRG1, ADGRG6, ADPRS, ADSS2, AFG2B, AFTPH, AGA, AGAP1, AGRN, AHNAK, AIFM1, AIP, AK4, AKAP10, AKAP8L, AKR1B10, AKR7A2, ALCAM, ALDH1B1, ALDH3B2, ALDH5A1, ALDH7A1, ALDH9A1, ALG5, ALG6, ALKBH1, ALKBH3, ALMS1, AMOTL2, AMZ2, ANKRD11, ANKRD12, ANKRD27, ANKS1A, ANO1, ANO10, ANO9, ANP32E, ANPEP, ANXA7, AP1B1, AP1G1, AP2A2, AP3B1, AP3D1, AP5M1, APIP, APMAP, APOBEC3B, APOL1, APOL2, APOL3, APOL6, ARAP2, ARCN1, ARF1, ARFGAP2, ARGLU1, ARHGAP18, ARHGAP29, ARHGAP45, ARHGEF11, ARHGEF16, ARHGEF37, ARHGEF6, ARNT, ARRDC2, ARSA, ARTN, ARVCF, ASAP1, ASAP2, ASCC2, ASCC3, ASNS, ASNSD1, ASPM, ASPSCR1, ASXL1, ATAD3B, ATF4, ATF7IP, ATG16L1, ATG16L2, ATG2A, ATG4B, ATG4D, ATIC, ATL2, ATP13A5, ATP2C2, ATP5F1C, ATP6V0A4, ATP6V1B1, ATRAID, ATXN3, AURKA, AVL9, B3GNT3, BACE1, BAG1, BARD1, BBS2, BBS4, BCAM, BCAP29, BCL3, BCR, BLTP3A, BLTP3B, BLVRA, BMS1, BRAT1, BRD9, BRWD1, BRWD3, BSG, BUB1B, BZW1, C11orf24, C11orf68, C17orf58, C19orf53, C1RL, C1orf116, C1orf174, C22orf23, C2CD2L, C5orf46, C6orf132, C6orf89, C8orf76, CALML5, CALR, CAMKK2, CAMTA2, CANX, CAP1, CAPG, CAPN13, CAPN2, CAPRIN1, CAPZB, CARMIL1, CASP4, CASP7, CASP9, CBLC, CBX3, CBX8, CCDC137, CCDC14, CCDC28A, CCDC47, CCDC50, CCDC6, CCDC82, CCDC9, CCDC90B, CCDC91, CCDC9B, CCHCR1, CCNA2, CCNB1IP1, CCND3, CCNO, CCT3, CCT5, CCT6A, CCT7, CCT8, CCZ1, CCZ1B, CD109, CD276, CD320, CD44, CDC25B, CDC27, CDC42BPA, CDC42EP1, CDC6, CDCA2, CDH24, CDK11B, CDK5RAP2, CDKAL1, CDT1, CEBPZ, CELSR1, CENPF, CENPI, CENPM, CENPQ, CEP164, CEP170B, CEP192, CEP57L1, CEP85, CEP89, CERS4, CFAP36, CFI, CHAF1A, CHCHD10, CHCHD6, CHD1L, CHD4, CHEK1, CHID1, CHORDC1, CHPF, CHPF2, CHRAC1, CHST15, CIAO1, CIRSR, CIZ1, CKAP2, CKAP2L, CLASRP, CLDN8, CLIP2, CLK1, CLPTM1, CLSPN, CLYBL, CMPK1, CMSS1, CNDP2, CNKSR1, CNOT12, CNPPD1, CNTROB, COG2, COG3, COG4, COG5, COL18A1, COLGALT1, COMMD10, COMMD2, COMMD8, COPA, COPG1, COPG2, COPRS, COPS7A, COQ3, COQ4, COX10, COX4I1, CPAMD8, CPNE1, CPOX, CPPED1, CPSF3, CPVL, CREB3L2, CRISP3, CRNKL1, CRTC3, CSAG1, CSF1, CSF2RA, CTNNA1, CTNND1, CTSB, CTSC, CTSH, CTSS, CTTN, CWC22, CXCL16, CYB561, CYB5R2, CYBA, CYBRD1, CYP20A1, CYP39A1, CYP4B1, CYTH2, DAG1, DALRD3, DBI, DBN1, DBT, DCAF13, DCAF15, DCDC2, DCLRE1B, DCP2, DCTN1, DCTN4, DDOST, DDX1, DDX11, DDX18, DDX20, DDX27, DDX31, DDX51, DDX52, DDX54, DEK, DELE1, DHCR7, DHPS, DHRS4L2, DHRSX, DHTKD1, DHX15, DHX30, DIS3, DLAT, DLG5, DLGAP5, DMAC1, DMAC2, DMKN, DNAAF5, DNAJA3, DNAJB11, DNAJC10, DNAJC13, DNAJC15, DNMBP, DNMT1, DNPEP, DNTTIP2, DPCD, DPP3, DPP7, DPY19L1, DR1, DSCC1, DSP, DSTN, DTL, DTX2, DUSP11, DUSP5, DVL1, DYNC2I2, DYNC2LI1, E2F2, E4F1, EARS2, ECH1, ECI2, EDRF1, EEF1B2, EHBP1L1, EIF2B5, EIF2D, EIF2S1, EIF3I, EIF3J, EIF5B, EIF6, ELAPOR1, ELF1, ELF2, ELK1, ELMO3, ELP1, ELP2, ELP4, EMG1, EML4, ENDOD1, ENTPD6, EP400, EPAS1, EPB41L4A, EPCAM, EPHA1, EPHB6, EPHX1, EPN3, EPRS1, EPS15, ERBB2, ERCC5, ERP27, ESPL1, EVPL, EXO1, EXO5, EXOSC10, EXOSC9, EXPH5, EXT2, EZR, F2RL1, F3, FA2H, FAABTP, FAAH, FAAP100, FAAP20, FAAP24, FAM120AOS, FAM193A, FAM193B, FAM220A, FAM241A, FANCA, FANCG, FANCI, FARSB, FAT1, FBLN1, FBP1, FBXL5, FBXO30, FBXO44, FBXO5, FBXW9, FDFT1, FDPS, FEZ2, FHIP1B, FIRRM, FKBP15, FKBP8, FLNB, FN1, FOXJ3, FTSJ3, FUT3, FXYD5, G6PD, GAK, GALNT6, GART, GATD3, GBA2, GBE1, GBP1, GBP2, GBP3, GCFC2, GCN1, GEMIN4, GEMIN5, GFUS, GGA2, GGCX, GGT6, GIGYF2, GLB1, GLE1, GLMP, GLO1, GM2A, GMNN, GNL3, GNL3L, GOLGA1, GOLGA2, GOLGA4, GOLGA5, GOLGA8A, GOLGB1, GOLM1, GOLM2, GOT2, GPATCH1, GPATCH4, GPC1, GPI, GPN2, GPR108, GPRC5C, GPRIN1, GPRIN2, GPT2, GPX4, GRB7, GRHL1, GRIPAP1, GRSF1, GSN, GSPT1, GSR, GTF2F2, GTPBP3, GTPBP8, GTSE1, GUSB, HACD1, HADH, HADHA, HADHB, HAUS8, HCFC1, HDAC2, HDDC2, HDGF, HDHD3, HDLBP, HEATR1, HEATR5A, HECTD1, HELZ2, HEMK2, HIBCH, HIP1R, HJURP, HLA-A, HLA-B, HLA-C, HLA-E, HLA-F, HLA-G, HMGA1, HMGB1, HMGB3, HMGCS1, HMGN1, HMGXB3, HMMR, HNRNPA1L2, HNRNPAB, HNRNPC, HNRNPM, HOMER2, HOOK1, HPF1, HR, HS1BP3, HSP90AA1, HSP90B1, HSPA1A, HSPA1B, HSPBP1, HTT, IBTK, ICE1, ICE2, ID3, IDH1, IDH3G, IER3, IER5, IFI35, IFIH1, IFIT5, IFITM2, IFNAR1, IFNGR2, IFT54, IFT88, IGF2R, IL15RA, IL17RC, IL17RE, IL22RA1, IL6ST, ILF3, IMP4, IMPACT, INCENP, INF2, INPPL1, INTS11, IP6K2, IQCB1, IQCE, IQGAP3, IRAK1, IREB2, IRF3, IRX3, IRX5, ITGA6, ITGB1, ITGB1BP1, ITGB4, ITGB5, ITM2C, ITPR3, ITPRID2, JDP2, KARS1, KAT6B, KATNB1, KCTD20, KDF1, KDM3B, KDM4A, KDM4B, KDM5A, KDM6B, KHNYN, KIAA0586, KIAA0753, KIF18A, KIF20B, KIF22, KIF23, KLK10, KLK5, KMT5B, KPNA1, KRI1, KRR1, KRT13, KRT15, KRT19, KRT5, KRT7, KTN1, KYNU, LAD1, LAMA4, LAMA5, LAMB1, LANCL2, LBR, LDAF1, LDAH, LDLRAP1, LETMD1, LGALS1, LGALS3, LGALS8, LGMN, LHPP, LIMCH1, LIPA, LLGL1, LLGL2, LMNA, LOXL2, LRP3, LRP8, LRRC8D, LRRFIP1, LSM14A, LSR, LSS, LYAR, LYPD3, LYPD5, LYPLAL1, LYRM4, LZTS2, MAB21L4, MACF1, MAEA, MAGI3, MAML1, MAN1B1, MAN2A2, MAN2B1, MAP1S, MAP3K6, MAP4K3, MAP4K5, MAP7D3, MARK3, MARVELD2, MAST2, MATN2, MCEE, MCM4, MCM8, MCM9, MDH2, ME1, MEAF6, MEAK7, MECR, MEGF6, MELK, MEN1, MESD, METTL25B, METTL3, METTL4, METTL8, MFGE8, MFHAS1, MFN1, MFSD1, MFSD6, MGAT1, MGAT4B, MGMT, MGST3, MICAL1, MICALL2, MICB, MIIP, MIMS2, MINDY1, MINK1, MIPEP, MIX23, MKI67, MKNK1, MLF1, MMAB, MMADHC, MMS19, MMS22L, MMUT, MOCOS, MOGS, MOK, MORC4, MPC2, MPHOSPH10, MPHOSPH6, MPPE1, MPST, MRM3, MRNIP, MROH1, MRPL18, MRPL37, MRPL39, MRPL46, MRPL47, MRPL9, MRPS27, MRPS35, MRS2, MRTFA, MSH3, MSRB2, MT-ATP6, MT-CO3, MT-CYB, MT-ND2, MT-ND3, MT-ND4, MT-ND5, MTARC1, MTF2, MTHFD1, MTHFSD, MTRF1L, MTRR, MUC1, MUS81, MUTYH, MVK, MYBBP1A, MYBL2, MYEOV, MYG1, MYH9, MYLIP, MYO10, MYO18A, MYO19, MYO1C, MYO1E, MYO5B, MYO9B, MYORG, MYPN, NAA38, NADSYN1, NANS, NAP1L1, NARF, NARS2, NAT10, NAXE, NBPF1, NBPF10, NBPF12, NBPF15, NBPF3, NCAPD2, NCAPD3, NCOA7, NCOR2, NDUFA6, NDUFS4, NDUFV3, NES, NFIC, NFKBIL1, NFRKB, NFU1, NHERF1, NHERF2, NHSL3, NIF3L1, NINJ1, NINL, NIPSNAP3A, NISCH, NLRP2, NLRX1, NME3, NOC2L, NOD1, NOL10, NOL11, NOLC1, NOM1, NONO, NOP56, NOTCH2, NOTCH3, NPC1, NPDC1, NPIPB15, NPRL3, NQO1, NQO2, NR1H2, NRDC, NRP1, NSFL1C, NSL1, NSMAF, NSMCE1, NT5C3B, NT5DC2, NT5E, NTAQ1, NTN4, NUCB2, NUCKS1, NUCLEOLIN, NUDCD1, NUDCD3, NUP133, NUP153, NUP205, NUP210, NUP85, NUP88, NUP98, NUPR2, NUSAP1, NVL, NWD1, OAF, OBP2B, OBSL1, OGDH, OGFOD3, OLFM4, OPTN, ORAI1, OSER1, OSGIN1, OSMR, OSTM1, OXA1L, P2RY2, P4HB, PABPC1L, PABPC3, PABPC4, PACS1, PACS2, PACSIN3, PAICS, PANK4, PARK7, PARL, PARP10, PARP3, PARP9, PASK, PATJ, PATL1, PAWR, PCGF2, PCM1, PCMT1, PCNT, PCNX3, PCNX4, PCSK9, PDCD11, PDCD4, PDE4DIP, PDHX, PDIA3, PDIA6, PDLIM5, PDLIM7, PELP1, PEPD, PERP, PES1, PEX1, PEX16, PEX2, PEX5, PGAP6, PGLYRP4, PHF1, PHF19, PHPT1, PHRF1, PI4KA, PIEZO1, PIGK, PIGP, PIGT, PIH1D1, PIK3R3, PIM3, PIMREG, PIN4, PKD1, PKD1L2, PKP2, PLAAT2, PLAAT4, PLCD3, PLCG1, PLD2, PLEC, PLEKHA4, PLEKHA6, PLEKHA7, PLEKHG2, PLEKHG4, PLEKHG4B, PLEKHM2, PLEKHN1, PLIN3, PLK2, PLK4, PLOD1, PLPP2, PLRG1, PLS3, PLXNA3, PLXNB2, PLXNB3, PMEPA1, PML, PMS2, PMVK, PNISR, PNN, PNPT1, POC1B, POLD1, POLDIP2, POLDIP3, POLE4, POLG2, POLI, POLR1E, POLR2A, POLR2E, POLR2J, POMGNT1, POMT1, POU2AF2, POU2F3, PPFIA1, PPFIBP2, PPID, PPIE, PPIG, PPIL3, PPP1R15A, PPP1R26, PPP1R3F, PPP4R3B, PRDX5, PRDX6, PREB, PREP, PRIM2, PRMT2, PRMT2IP, PRMT3, PRNP, PRODH, PROM1, PROM2, PROSER1, PRP4K, PRPF31, PRPF8, PRPSAP2, PRR14, PRR14L, PRR15, PRRC2A, PRRC2B, PRRC2C, PRRG4, PSAP, PSMA4, PSMB1, PSMB7, PSMD13, PSMD3, PSME2, PSMF1, PSMG2, PSPH, PTGFRN, PTK7, PTPN12, PTPN13, PTPN23, PTPN3, PTPRA, PTPRU, PTTG1, PTTG1IP, PUM3, PXDN, QPRT, QSER1, QSOX1, R3HCC1, RAB11FIP1, RAB17, RAB20, RABGGTA, RABL6, RAD23A, RAI1, RALA, RALY, RANGAP1, RAP1GAP, RARG, RARRES1, RARS1, RARS2, RAVER1, RB1CC1, RBM15, RBM19, RBM23, RBM3, RBMX, REEP5, REV1, REXO1, RFWD3, RGL3, RGMA, RHOD, RHOT2, RHPN2, RIF1, RIN3, RIOX2, RIPK2, RMND1, RNF130, RNF181, RNF216, RNF217, RNF40, RNH1, RNPEP, RPAP1, RPF1, RPF2, RPL10, RPL10A, RPL13, RPL14, RPL19, RPL22, RPL27A, RPL37, RPL6, RPLP2, RPN2, RPP40, RPS15A, RPS21, RPS24, RPS3, RPS6KA1, RPS7, RPS8, RRBP1, RRM1, RRM2, RRP1, RRP15, RRP1B, RRP36, RSRP1, RTL8A, RTL8C, RTN3, RUSC2, RUVBL2, RWDD4, S100A7, S100A7A, SAA1, SAC3D1, SACK1B, SACK1H, SACM1L, SAMD1, SAMM50, SAXO6, SBNO2, SCAMP1, SCFD1, SCNN1A, SCOC, SCRN2, SCYL1, SCYL3, SDC1, SDC4, SDF4, SDHAF4, SDR39U1, SEC14L1, SEC23A, SEH1L, SELENON, SELENOO, SELENOW, SEMA3F, SEMA4B, SENP2, SEPTIN7, SEPTIN9, SERINC3, SERPINB5, SERTAD1, SESN2, SET, SETD9, SETX, SEZ6L2, SGCE, SGO2, SH2D4A, SH3BGR, SH3BP4, SH3D19, SH3RF2, SHCBP1, SHISA4, SHLD2, SHROOM3, SIGIRR, SIRAL2, SIRT6, SKA1, SKA3, SKAP2, SKIC2, SKIC3, SLC12A2, SLC15A3, SLC16A1, SLC16A14, SLC25A26, SLC25A43, SLC25A45, SLC25A5, SLC26A6, SLC2A4RG, SLC30A9, SLC35B3, SLC35E2B, SLC37A1, SLC37A4, SLC38A10, SLC38A7, SLC39A11, SLC39A7, SLC3A2, SLC41A3, SLC44A1, SLC44A2, SLC4A11, SLC5A6, SLC75A1, SLCO3A1, SLFN11, SLFN13, SLX9, SMARCA2, SMC6, SMPD2, SMTN, SMUG1, SMYD2, SMYD4, SNAP47, SNX19, SOD2, SON, SORBS1, SORBS3, SOWAHC, SP110, SPAG1, SPAG7, SPATA20, SPATA2L, SPC24, SPCS1, SPDL1, SPEN, SRD5A1, SREBF1, SRGAP2, SRM, SRP14, SRPRA, SRPRB, SRSF4, SRSF6, SSR1, ST13, ST14, ST3GAL4, ST6GAL1, STAP2, STARD3, STAT1, STAU1, STAU2, STIL, STIM1, STK11IP, STN1, STOX1, STRA6, STRN4, STT3A, STT3B, STX10, STXBP2, SUGP2, SUMF2, SUN1, SUPT20H, SURF2, SUSD2, SVIL, SWI5, SYMPK, SYNCRIP, SYNE4, SYVN1, TACC2, TACSTD2, TADA2A, TAF1B, TAF1C, TAF2, TARBP1, TASOR, TASOR2, TBATA, TBC1D1, TBC1D16, TBC1D17, TBC1D2, TBC1D25, TBCC, TBCD, TBCE, TBCK, TC2N, TCF19, TCHH, TCIRG1, TCP1, TDP1, TDP2, TDRD7, TELO2, TEP1, TF, TFRC, THADA, THAP4, THAP7, THBS1, THG1L, THOC3, THOC5, TICAM1, TIMELESS, TIMM21, TIMM23, TIPIN, TJP1, TJP2, TJP3, TMA16, TMCO1, TMEM106B, TMEM120A, TMEM132A, TMEM175, TMEM177, TMEM18, TMEM185A, TMEM216, TMEM223, TMEM39B, TMEM87A, TMPO, TMPRSS2, TMPRSS3, TMPRSS4, TMTC4, TMX4, TNFAIP2, TNRC18, TOLLIP, TOM1, TOP1MT, TOPBP1, TOR1AIP1, TP53, TP53BP1, TRAPPC10, TRAPPC12, TRAPPC8, TRIM25, TRIM33, TRIM65, TRIP11, TRIP4, TRIP6, TRMO, TRMT10C, TRMT6, TRMU, TROAP, TRPV6, TSEN15, TSEN54, TSKU, TSLIG2, TSSC4, TST, TTC27, TTC3, TTC38, TTC5, TTC9, TTF2, TTYH3, TUBA1A, TUBB, TUBGCP6, TULP3, TVP23B, TXNDC17, TXNRD2, TYSND1, U2AF1, U2SURP, UAP1, UBC, UBE2D3, UBE2J1, UBE2Q1, UBE2Q2, UBE4B, UBL4A, UBP1, UBR2, UBR4, UBXN11, UCK1, UCP2, UIMC1, UMPS, UNC13D, UPF3A, UPK3B, UQCR10, UQCRB, URB1, USE1, USO1, USP10, USP24, USP36, USP37, USP47, USP9Y, USPL1, UTP25, VAPA, VAX2, VBP1, VCP, VEGFB, VEZT, VGLL4, VMA21, VPS11, VPS33B, VPS37C, VPS8, VRK3, WAPL, WASHC2A, WASHC2C, WASHC4, WDR13, WDR18, WDR3, WDR4, WDR41, WDR46, WDR55, WDR62, WDR76, WDR90, WDSUB1, WFS1, WNK1, WRAP53, XRCC1, XRCC5, XRCC6, XXYLT1, YBX1, YBX3, YIF1B, YIPF5, YTHDC2, ZC3H11A, ZC3H7A, ZDHHC12, ZFR, ZFYVE16, ZFYVE19, ZFYVE27, ZFYVE9, ZGPAT, ZNF135, ZNF143, ZNF155, ZNF184, ZNF185, ZNF195, ZNF230, ZNF232, ZNF263, ZNF274, ZNF404, ZNF415, ZNF440, ZNF598, ZNF600, ZNF614, ZNF628, ZNF692, ZNF76, ZNF782, ZNF83, ZNF835, ZNF875, ZNFX1, ZNRD2, ZP3, ZRANB2, ZSCAN31, ZWINT, ZYX

Column: Supplementary_Data2.xlsx-Hx_siMB_MDA-MB468-ENSEMBL
Caption: expressed between siMB and MB+ control cells under equivalent oxygen conditions (Tables I and **SI**)
Genes (1498): AAGAB, AARS1, AASDH, ABCA3, ABCA7, ABCC3, ABCF1, ABCF2, ABHD11, ABTB2, ACADVL, ACAT1, ACAT2, ACBD3, ACCS, ACD, ACER3, ACIN1, ACOX1, ACP6, ACSF2, ACSF3, ACSS2, ACTN4, ACTR1B, ACTR5, ADAM15, ADAM17, ADAR, ADAT1, ADCK2, ADCY3, ADGRF1, ADGRG1, ADGRG6, ADPRS, ADSS2, AFG2B, AFTPH, AGA, AGAP1, AGRN, AHNAK, AIFM1, AIP, AK4, AKAP10, AKAP8L, AKR1B10, AKR7A2, ALCAM, ALDH1B1, ALDH3B2, ALDH5A1, ALDH7A1, ALDH9A1, ALG5, ALG6, ALKBH1, ALKBH3, ALMS1, AMOTL2, AMZ2, ANKRD11, ANKRD12, ANKRD27, ANKS1A, ANO1, ANO10, ANO9, ANP32E, ANPEP, ANXA7, AP1B1, AP1G1, AP2A2, AP3B1, AP3D1, AP5M1, APIP, APMAP, APOBEC3B, APOL1, APOL2, APOL3, APOL6, ARAP2, ARCN1, ARF1, ARFGAP2, ARGLU1, ARHGAP18, ARHGAP29, ARHGAP45, ARHGEF11, ARHGEF16, ARHGEF37, ARHGEF6, ARNT, ARRDC2, ARSA, ARTN, ARVCF, ASAP1, ASAP2, ASCC2, ASCC3, ASNS, ASNSD1, ASPM, ASPSCR1, ASXL1, ATAD3B, ATF4, ATF7IP, ATG16L1, ATG16L2, ATG2A, ATG4B, ATG4D, ATIC, ATL2, ATP13A5, ATP2C2, ATP5F1C, ATP6V0A4, ATP6V1B1, ATRAID, ATXN3, AURKA, AVL9, B3GNT3, BACE1, BAG1, BARD1, BBS2, BBS4, BCAM, BCAP29, BCL3, BCR, BLTP3A, BLTP3B, BLVRA, BMS1, BRAT1, BRD9, BRWD1, BRWD3, BSG, BUB1B, BZW1, C11orf24, C11orf68, C17orf58, C19orf53, C1RL, C1orf116, C1orf174, C22orf23, C2CD2L, C5orf46, C6orf132, C6orf89, C8orf76, CALML5, CALR, CAMKK2, CAMTA2, CANX, CAP1, CAPG, CAPN13, CAPN2, CAPRIN1, CAPZB, CARMIL1, CASP4, CASP7, CASP9, CBLC, CBX3, CBX8, CCDC137, CCDC14, CCDC28A, CCDC47, CCDC50, CCDC6, CCDC82, CCDC9, CCDC90B, CCDC91, CCDC9B, CCHCR1, CCNA2, CCNB1IP1, CCND3, CCNO, CCT3, CCT5, CCT6A, CCT7, CCT8, CCZ1, CCZ1B, CD109, CD276, CD320, CD44, CDC25B, CDC27, CDC42BPA, CDC42EP1, CDC6, CDCA2, CDH24, CDK11B, CDK5RAP2, CDKAL1, CDT1, CEBPZ, CELSR1, CENPF, CENPI, CENPM, CENPQ, CEP131, CEP164, CEP170B, CEP192, CEP57L1, CEP85, CEP89, CERS4, CFAP36, CFI, CHAF1A, CHCHD10, CHCHD6, CHD1L, CHD4, CHEK1, CHID1, CHORDC1, CHPF, CHPF2, CHRAC1, CHST15, CIAO1, CIRSR, CIZ1, CKAP2, CKAP2L, CLASRP, CLDN8, CLIP2, CLK1, CLPTM1, CLSPN, CLYBL, CMPK1, CMSS1, CNDP2, CNKSR1, CNOT12, CNPPD1, CNTROB, COG2, COG3, COG4, COG5, COL18A1, COLGALT1, COMMD10, COMMD2, COMMD8, COPA, COPG1, COPG2, COPRS, COPS7A, COQ3, COQ4, COX10, COX4I1, CPAMD8, CPNE1, CPOX, CPPED1, CPSF3, CPVL, CREB3L2, CRISP3, CRNKL1, CRTC3, CRYBG1, CSAG1, CSF1, CSF2RA, CTNNA1, CTNND1, CTSB, CTSC, CTSH, CTSS, CTTN, CWC22, CXCL16, CYB561, CYB5R2, CYBA, CYBRD1, CYP20A1, CYP39A1, CYP4B1, CYTH2, DAG1, DALRD3, DBI, DBN1, DBT, DCAF13, DCAF15, DCDC2, DCLRE1B, DCP2, DCTN1, DCTN4, DDOST, DDX1, DDX11, DDX18, DDX20, DDX27, DDX31, DDX51, DDX54, DEK, DELE1, DHCR7, DHPS, DHRS4L2, DHRSX, DHTKD1, DHX15, DHX30, DIS3, DLAT, DLG5, DLGAP5, DMAC1, DMAC2, DMKN, DNAAF5, DNAJA3, DNAJB11, DNAJC10, DNAJC13, DNAJC15, DNMBP, DNMT1, DNPEP, DNTTIP2, DPCD, DPP3, DPP7, DPY19L1, DR1, DSCC1, DSP, DSTN, DTL, DTX2, DUSP11, DUSP5, DVL1, DYNC2I2, DYNC2LI1, E2F2, E4F1, EARS2, ECH1, ECI2, EDRF1, EEF1B2, EFL1, EHBP1L1, EIF2B5, EIF2D, EIF2S1, EIF3I, EIF3J, EIF5B, EIF6, ELAPOR1, ELF1, ELF2, ELK1, ELMO3, ELP1, ELP2, ELP4, EMG1, EML4, ENDOD1, ENTPD6, EP400, EPAS1, EPB41L4A, EPCAM, EPHA1, EPHB6, EPHX1, EPN3, EPRS1, EPS15, ERBB2, ERCC5, ERP27, ESPL1, EVPL, EXO1, EXO5, EXOSC10, EXOSC9, EXPH5, EXT2, EZR, F2RL1, F3, FA2H, FAABTP, FAAH, FAAP100, FAAP20, FAAP24, FAM120AOS, FAM193A, FAM193B, FAM220A, FAM241A, FANCA, FANCG, FANCI, FARSB, FAT1, FBLN1, FBP1, FBXL5, FBXO30, FBXO44, FBXO5, FBXW9, FDFT1, FDPS, FEZ2, FHIP1B, FIRRM, FKBP15, FKBP8, FLNB, FN1, FOXJ3, FTSJ3, FUT3, FXYD5, G6PD, GAK, GALNT6, GART, GATD3, GBA2, GBE1, GBP1, GBP2, GBP3, GCFC2, GCN1, GEMIN4, GEMIN5, GFUS, GGA2, GGCX, GGT6, GIGYF2, GLB1, GLE1, GLMP, GLO1, GM2A, GMNN, GNL3, GNL3L, GOLGA1, GOLGA2, GOLGA4, GOLGA5, GOLGA8A, GOLGB1, GOLM1, GOLM2, GOT2, GPATCH1, GPATCH4, GPC1, GPI, GPN2, GPR108, GPRC5C, GPRIN1, GPRIN2, GPT2, GPX4, GRB7, GRHL1, GRIPAP1, GRSF1, GSN, GSPT1, GSR, GTF2F2, GTPBP3, GTPBP8, GTSE1, GUSB, HACD1, HADH, HADHA, HADHB, HAUS8, HCFC1, HDAC2, HDDC2, HDGF, HDHD3, HDLBP, HEATR1, HEATR5A, HECTD1, HELZ2, HEMK2, HIBCH, HIP1R, HJURP, HLA-A, HLA-B, HLA-C, HLA-E, HLA-F, HLA-G, HMGA1, HMGB1, HMGB3, HMGCS1, HMGN1, HMGXB3, HMMR, HNRNPA1L2, HNRNPAB, HNRNPC, HNRNPM, HOMER2, HOOK1, HPF1, HR, HS1BP3, HSP90AA1, HSP90B1, HSPA1A, HSPA1B, HSPBP1, HTT, IBTK, ICE1, ICE2, ID3, IDH1, IDH3G, IER3, IER5, IFI35, IFIH1, IFIT5, IFITM2, IFNAR1, IFNGR2, IFT54, IFT88, IGF2R, IL15RA, IL17RC, IL17RE, IL22RA1, IL6ST, ILF3, IMP4, IMPACT, INCENP, INF2, INPPL1, INTS11, IP6K2, IQCB1, IQCE, IQGAP3, IRAK1, IREB2, IRF3, IRX3, IRX5, ITGA6, ITGB1, ITGB1BP1, ITGB4, ITGB5, ITM2C, ITPR3, ITPRID2, JDP2, KARS1, KAT14, KAT6B, KATNB1, KCTD20, KDF1, KDM3B, KDM4A, KDM4B, KDM5A, KDM6B, KHNYN, KIAA0586, KIAA0753, KIF18A, KIF20B, KIF22, KIF23, KLK10, KLK5, KMT5B, KPNA1, KRI1, KRR1, KRT13, KRT15, KRT19, KRT5, KRT7, KTN1, KYNU, LAD1, LAMA4, LAMA5, LAMB1, LANCL2, LBR, LDAF1, LDAH, LDLRAP1, LETMD1, LGALS1, LGALS3, LGALS8, LGMN, LHPP, LIMCH1, LIPA, LLGL1, LLGL2, LMNA, LOXL2, LRP3, LRP8, LRRC8D, LRRFIP1, LSM14A, LSR, LSS, LYAR, LYPD3, LYPD5, LYPLAL1, LYRM4, LZTS2, MAB21L4, MACF1, MAEA, MAGI3, MAML1, MAN1B1, MAN2A2, MAN2B1, MAP1S, MAP3K6, MAP4K3, MAP4K5, MAP7D3, MARK3, MARVELD2, MAST2, MATN2, MCEE, MCM4, MCM8, MCM9, MDH2, ME1, MEAF6, MEAK7, MECR, MEGF6, MELK, MEN1, MESD, METTL25B, METTL3, METTL4, METTL8, MFGE8, MFHAS1, MFN1, MFSD1, MFSD6, MGAT1, MGAT4B, MGMT, MGST3, MICAL1, MICALL2, MICB, MIIP, MIMS2, MINDY1, MINK1, MIPEP, MIX23, MKI67, MKNK1, MLF1, MMAB, MMADHC, MMS19, MMS22L, MMUT, MOCOS, MOGS, MOK, MORC4, MPC2, MPHOSPH10, MPHOSPH6, MPPE1, MPST, MRM3, MRNIP, MROH1, MRPL18, MRPL37, MRPL39, MRPL46, MRPL47, MRPL9, MRPS27, MRPS35, MRS2, MRTFA, MSH3, MSRB2, MTARC1, MTF2, MTHFD1, MTHFSD, MTRF1L, MTRR, MUC1, MUS81, MUTYH, MVK, MYBBP1A, MYBL2, MYEOV, MYG1, MYH9, MYLIP, MYO10, MYO18A, MYO1C, MYO1E, MYO5B, MYO9B, MYORG, MYPN, NAA38, NADSYN1, NANS, NAP1L1, NARF, NARS2, NAT10, NAXE, NBPF1, NBPF3, NCAPD2, NCAPD3, NCOA7, NCOR2, NDUFA6, NDUFS4, NDUFV3, NES, NFIC, NFKBIL1, NFRKB, NFU1, NHERF1, NHERF2, NHSL3, NIF3L1, NINJ1, NINL, NIPSNAP3A, NISCH, NLRP2, NLRX1, NME3, NOC2L, NOD1, NOL10, NOL11, NOLC1, NOM1, NONO, NOP56, NOTCH2, NOTCH3, NPC1, NPDC1, NPIPB15, NPRL3, NQO1, NQO2, NR1H2, NRDC, NRP1, NSFL1C, NSL1, NSMAF, NSMCE1, NT5C3B, NT5DC2, NT5E, NTAQ1, NTN4, NUCB2, NUCKS1, NUCLEOLIN, NUDCD1, NUDCD3, NUP133, NUP153, NUP205, NUP210, NUP85, NUP88, NUP98, NUPR2, NUSAP1, NVL, NWD1, OAF, OBP2B, OBSL1, OGDH, OGFOD3, OLFM4, OPTN, OSER1, OSGIN1, OSMR, OSTM1, OXA1L, P2RY2, P4HB, PABPC1L, PABPC3, PABPC4, PACS1, PACS2, PACSIN3, PAICS, PANK4, PARK7, PARL, PARP10, PARP3, PARP9, PASK, PATJ, PATL1, PAWR, PCM1, PCMT1, PCNT, PCNX3, PCNX4, PCSK9, PDCD11, PDCD4, PDE4DIP, PDHX, PDIA3, PDIA6, PDLIM5, PDLIM7, PELP1, PEPD, PERP, PES1, PEX1, PEX16, PEX2, PEX5, PGAP6, PGLYRP4, PHF1, PHF19, PHPT1, PHRF1, PI4KA, PIEZO1, PIGK, PIGP, PIGT, PIH1D1, PIK3R3, PIM3, PIMREG, PIN4, PKD1, PKD1L2, PKP2, PLAAT2, PLAAT4, PLCD3, PLCG1, PLD2, PLEC, PLEKHA4, PLEKHA6, PLEKHA7, PLEKHG2, PLEKHG4, PLEKHG4B, PLEKHM2, PLEKHN1, PLIN3, PLK2, PLK4, PLOD1, PLPP2, PLRG1, PLS3, PLXNA3, PLXNB2, PLXNB3, PMEPA1, PML, PMS2, PMVK, PNISR, PNN, PNPT1, POC1B, POLD1, POLDIP2, POLDIP3, POLE4, POLG2, POLI, POLR1E, POLR2A, POLR2E, POLR2J, POMGNT1, POMT1, POU2AF2, POU2F3, PPFIA1, PPFIBP2, PPID, PPIE, PPIG, PPIL3, PPP1R15A, PPP1R26, PPP1R3F, PRDX5, PRDX6, PREB, PREP, PRIM2, PRMT2, PRMT2IP, PRMT3, PRNP, PRODH, PROM1, PROM2, PROSER1, PRP4K, PRPF31, PRPF8, PRPSAP2, PRR14, PRR14L, PRR15, PRRC2A, PRRC2C, PRRG4, PSAP, PSMA4, PSMB1, PSMB7, PSMD13, PSMD3, PSME2, PSMF1, PSMG2, PSPH, PTGFRN, PTK7, PTPN12, PTPN13, PTPN23, PTPN3, PTPRA, PTPRU, PTTG1, PTTG1IP, PUM3, PWWP3A, PXDN, QPRT, QSER1, QSOX1, R3HCC1, RAB11FIP1, RAB17, RAB20, RABGGTA, RABL6, RAD23A, RAI1, RALA, RALY, RANGAP1, RAP1GAP, RARG, RARRES1, RARS1, RARS2, RAVER1, RB1CC1, RBM15, RBM19, RBM23, RBM3, RBMX, REEP5, REV1, REXO1, RFWD3, RGL3, RGMA, RHOD, RHOT2, RHPN2, RIF1, RIN3, RIOX2, RIPK2, RMND1, RNF130, RNF181, RNF216, RNF217, RNF40, RNH1, RNPEP, RPAP1, RPF1, RPF2, RPL10, RPL10A, RPL13, RPL14, RPL19, RPL22, RPL27A, RPL37, RPL6, RPLP2, RPN2, RPP40, RPS15A, RPS21, RPS24, RPS3, RPS6KA1, RPS7, RPS8, RRBP1, RRM1, RRM2, RRP1, RRP15, RRP1B, RRP36, RSRP1, RTL8A, RTL8C, RTN3, RUSC2, RUVBL2, RWDD4, S100A7, S100A7A, SAA1, SAC3D1, SACK1B, SACK1H, SACM1L, SAMD1, SAMM50, SAXO6, SBNO2, SCAMP1, SCFD1, SCNN1A, SCOC, SCRN2, SCYL1, SCYL3, SDC1, SDC4, SDF4, SDHAF4, SDR39U1, SEC14L1, SEC23A, SEH1L, SELENON, SELENOO, SELENOW, SEMA3F, SEMA4B, SENP2, SEPTIN7, SEPTIN9, SERINC3, SERPINB5, SERTAD1, SESN2, SET, SETD9, SETX, SEZ6L2, SGCE, SGO2, SH2D4A, SH3BGR, SH3BP4, SH3D19, SH3RF2, SHCBP1, SHISA4, SHLD2, SHROOM3, SIGIRR, SIRAL2, SIRT6, SKA1, SKA3, SKAP2, SKIC2, SKIC3, SLC12A2, SLC15A3, SLC16A1, SLC16A14, SLC25A26, SLC25A43, SLC25A45, SLC25A5, SLC26A6, SLC2A4RG, SLC30A9, SLC35B3, SLC35E2B, SLC37A1, SLC37A4, SLC38A10, SLC38A7, SLC39A11, SLC39A7, SLC3A2, SLC41A3, SLC44A1, SLC44A2, SLC4A11, SLC5A6, SLC75A1, SLCO3A1, SLFN11, SLFN13, SLX9, SMARCA2, SMC6, SMPD2, SMTN, SMUG1, SMYD2, SMYD4, SNAP47, SNX19, SON, SORBS1, SORBS3, SOWAHC, SP110, SPAG1, SPAG7, SPATA20, SPATA2L, SPC24, SPCS1, SPDL1, SPEN, SRD5A1, SREBF1, SRM, SRP14, SRPRA, SRPRB, SRSF4, SRSF6, SSR1, ST13, ST14, ST3GAL4, ST6GAL1, STAP2, STARD3, STAT1, STAU1, STAU2, STIL, STIM1, STK11IP, STN1, STOX1, STRA6, STRN4, STT3A, STT3B, STX10, STXBP2, SUGP2, SUMF2, SUN1, SUPT20H, SURF2, SUSD2, SVIL, SWI5, SYMPK, SYNCRIP, SYNE4, SYVN1, TACC2, TACSTD2, TAF1B, TAF1C, TAF2, TARBP1, TASOR, TASOR2, TBATA, TBC1D1, TBC1D16, TBC1D17, TBC1D2, TBC1D25, TBCC, TBCD, TBCK, TC2N, TCF19, TCHH, TCIRG1, TCP1, TDP1, TDP2, TDRD7, TELO2, TEP1, TF, TFRC, THADA, THAP4, THAP7, THBS1, THG1L, THOC3, THOC5, TICAM1, TIMELESS, TIMM21, TIPIN, TJP1, TJP2, TJP3, TMA16, TMCO1, TMEM106B, TMEM120A, TMEM132A, TMEM175, TMEM177, TMEM18, TMEM216, TMEM223, TMEM39B, TMEM87A, TMPO, TMPRSS2, TMPRSS3, TMPRSS4, TMTC4, TMX4, TNFAIP2, TNRC18, TOLLIP, TOM1, TOP1MT, TOPBP1, TOR1AIP1, TP53, TP53BP1, TRAPPC10, TRAPPC12, TRAPPC8, TRIM25, TRIM33, TRIM65, TRIP11, TRIP4, TRIP6, TRMO, TRMT10C, TRMT6, TRMU, TROAP, TRPV6, TSEN15, TSEN54, TSKU, TSLIG2, TSSC4, TST, TTC27, TTC3, TTC38, TTC5, TTC9, TTF2, TTYH3, TUBA1A, TUBB, TUBGCP6, TULP3, TVP23B, TXNDC17, TXNRD2, TYSND1, U2AF1, U2SURP, UAP1, UBC, UBE2D3, UBE2J1, UBE2Q1, UBE2Q2, UBE4B, UBL4A, UBP1, UBR2, UBR4, UBXN11, UCK1, UCP2, UIMC1, UMPS, UNC13D, UPF3A, UPK3B, UQCR10, UQCRB, URB1, USE1, USO1, USP10, USP24, USP36, USP37, USP47, USP9Y, USPL1, UTP25, VAPA, VAX2, VBP1, VCP, VEGFB, VEZT, VGLL4, VMA21, VPS11, VPS33B, VPS37C, VPS8, VRK3, WAPL, WASHC2C, WASHC4, WDR13, WDR18, WDR3, WDR4, WDR41, WDR46, WDR55, WDR62, WDR76, WDR90, WDSUB1, WFS1, WNK1, WRAP53, XRCC1, XRCC5, XRCC6, XXYLT1, YBX1, YBX3, YIF1B, YIPF5, YTHDC2, ZC3H11A, ZC3H7A, ZDHHC12, ZFR, ZFYVE16, ZFYVE19, ZFYVE27, ZFYVE9, ZGPAT, ZNF135, ZNF143, ZNF155, ZNF184, ZNF185, ZNF195, ZNF230, ZNF232, ZNF263, ZNF274, ZNF404, ZNF415, ZNF440, ZNF598, ZNF600, ZNF614, ZNF628, ZNF692, ZNF76, ZNF782, ZNF83, ZNF835, ZNF875, ZNFX1, ZNRD2, ZP3, ZRANB2, ZSCAN31, ZWINT, ZYX
